Gene lists read by software from the paper's tables and supplementary files (Rummagene). Names were converted to human gene symbols, whatever the organism studied; row order is not kept.

Genes (40): AKT1, STK11, SMO, NTRK1, NRAS, NTRK2, VHL, MSH6, PIK3CA, PTPN11, IDH2, MSH2, KRAS, MTOR, NF1, AR, FGFR1, PALB2, FANCA, BRAF, CTNNB1, CHEK2, EGFR, PDGFRA, BRCA2, CDK12, ATM, RET, BRCA1, ARID1A, FGFR2, KIT, MET, JAK2, RAF1, CDKN2A, IDH1, ERBB2, GNAS, CCNE1
Column: 41467_2022_35144_MOESM3_ESM.xlsx-Figure_4b-Unnamed_1
Caption: Source Data

Genes (53): CCND1, STK11, AR, FGFR2, PDGFRA, BRAF, GNAS, ATM, PIK3CA, RHOA, ESR1, MAPK3, RAF1, NF1, MET, TERT, CHEK2, CTNNB1, GATA3, NOTCH1, PTPN11, ARID1A, KEAP1, CDH1, FANCA, KIT, RAD51D, SMO, ERBB2, CDK12, VHL, CDKN2A, NTRK2, ALK, EGFR, CDK4, HNF1A, NTRK1, ROS1, MSH6, BRCA1, BRCA2, MYC, MTOR, NFE2L2, FBXW7, SMAD4, MLH1, FGFR1, APC, DDR2, KRAS, MSH2
Column: 41467_2022_35144_MOESM3_ESM.xlsx-Sup_Figure_3-TP53
Caption: Source Data

Genes (51): BRCA2, MAPK3, ROS1, NRAS, TERT, ALK, MLH1, FANCA, AR, BRAF, GNAS, ATM, KIT, MET, NFE2L2, TP53, KRAS, IDH2, SMAD4, STK11, FGFR1, HNF1A, EGFR, PIK3CA, NTRK3, IDH1, RHOA, CCNE1, EZH2, MTOR, JAK2, RIT1, ARID1A, NF1, RAF1, ERBB2, NTRK2, CDH1, JAK3, CDK12, CTNNB1, NOTCH1, DDR2, FGFR3, ARAF, SMO, PDGFRA, CHEK2, BRCA1, MYC, RB1
Column: 41467_2022_35144_MOESM3_ESM.xlsx-Sup_Figure_3-FGFR2
Caption: Source Data

Genes (60): ROS1, MLH1, FGFR3, APC, RET, CCNE1, RIT1, KEAP1, DDR2, PTEN, ESR1, CDH1, KIT, PIK3CA, NF1, TERT, BRAF, MAP2K1, TSC1, AKT1, NFE2L2, CCND2, BRCA1, EGFR, NTRK1, GATA3, MYC, MET, GNAS, JAK2, IDH2, NOTCH1, EZH2, FGFR1, PMS2, PDGFRA, STK11, VHL, ERBB2, KRAS, CDK6, AR, MAPK1, JAK3, ARID1A, IDH1, MSH6, MTOR, FGFR2, CHEK2, FANCA, PALB2, BRCA2, FBXW7, CDK12, ALK, ATM, MAPK3, CDKN2A, NRAS
Column: 41467_2022_35144_MOESM3_ESM.xlsx-Sup_Figure_3-TP53_1
Caption: Source Data

Genes (24): NTRK3, FGFR2, BRCA1, NF1, SMO, HNF1A, DDR2, ROS1, NFE2L2, BRCA2, ARID1A, RHOA, JAK3, AR, TP53, KIT, TERT, PDGFRA, ALK, CDK12, CHEK2, RAF1, CTNNB1, EGFR
Column: 41467_2022_35144_MOESM3_ESM.xlsx-Sup_Figure_3-ATM
Caption: Source Data

Paper: PMC9719461
